Paper: PMC7042510
Gene lists read by software from the paper's tables and supplementary files (Rummagene). Names were converted to human gene symbols, whatever the organism studied; row order is not kept.

Column: CRP2020-1481937.nxml--Gene_ID
Caption: profiled using RNA sequencing. After processing the raw data, we identified a total of **3**  Top 40 differently expressed mRNAs in sequencing analysisSSUH2AKR1C1EHFPSG1DDIT4LSPATA13PLIN2PDK4C11orf86HMOX1ZNF114CRYABPFKFB4FTLEGR1FTH1CLDN1HSD17B7CPA4NDRG1RAD21L1AC011530.1AVPR1BC7orf55NKD1MDGA1PMFBP1DHRS3SLC14A1PHEXSCART1NTN1AC010542.3AL359736.1SPSB4LY75GRIK1ARHGEF10SLC37A2CCDC146
Genes (37): SSUH2, RAD21L1, CPA4, SLC37A2, CRYAB, PHEX, HMOX1, FTH1, NTN1, PFKFB4, ZNF114, FMC1-LUC7L2, NKD1, PDK4, PSG1, C11orf86, AVPR1B, LY75, NDRG1, SCART1, HSD17B7, GRIK1, PMFBP1, SPSB4, AKR1C1, SPATA13, SLC14A1, DDIT4L, FTL, PLIN2, EGR1, CLDN1, MDGA1, CCDC146, ARHGEF10, DHRS3, EHF

Column: CRP2020-1481937.nxml--Gene_symbol
Genes (36): EHF, PDK4, PSG1, DHRS3, DDIT4L, AKR1C1, SLC14A1, C11orf86, LY75, ZNF114, SPATA13, PFKFB4, CPA4, GRIK1, PLIN2, NDRG1, SCART1, CCDC146, EGR1, PMFBP1, NTN1, SLC37A2, PHEX, SSUH2, CRYAB, CLDN1, MDGA1, FTH1, FTL, ARHGEF10, NKD1, HMOX1, HSD17B7, AVPR1B, SPSB4, RAD21L1
